Paper: PMC5820669
Source: Rummagene, which extracts columns of genes from supplementary tables. Genes are given as human symbols even where the study used another organism, and not in the table's order.

Column: BMRI2018-9651320.nxml--Gene; 9651320.f1.docx-0-; 9651320.f1.docx-1-
Caption: Role of NER members' expression in the prediction of CRC prognosis was summarized in **Table 4**  Prognostic role of NER pathway mRNA expression in CRCUnivariate analysisHR (95% CI)ERCC1ERCC2ERCC3ERCC4ERCC5ERCC6ERCC8XPAXPCDDB1DDB2
Genes (11): DDB1, DDB2, ERCC1, ERCC2, ERCC3, ERCC4, ERCC5, ERCC6, ERCC8, XPA, XPC
